Paper: PMC9560581
Source: Rummagene, which extracts columns of genes from supplementary tables. Genes are given as human symbols even where the study used another organism, and not in the table's order.

Column: main.nxml--Key_protein_function
Caption: total of 17 proteins were differentially expressed. These proteins belonged to multiple functional groups (**Table 4**)  Proteins being significantly up- or downregulated in peripheral blood after correction for multiple testingLog2FCInflammationIL-6IL-10IL-10RBIL-17AIL-18R1IL-20RAIL-24TNFBSCFEN-RANGEFGF-19GranulocytesIL-8CCL3CCL4§CCL11Monocytes and macrophagesCCL23§CCL25MCP-3CSF-1CXCL11§TNFSF14§LymphocytesCCL19IL-2TRANCEOther proteinsMMP-1MMP-10LIFTNFFGF-21TWEAKTRAILFit3LNT-3DNERVEGFA§
Genes (23): IL2, KITLG, CCL3, MMP10, TNFSF11, TNFSF10, FGF19, CCL11, NTF3, CCL7, TNF, DNER, IL20RA, IL10, IL17A, CCL19, IL10RB, LTA, CSF1, LIF, IL6, CCL25, TNFSF12

Column: mmc2.docx-0-Table_2_Comparison_of_protein_expression_between_non-traumatic_spinal_cord_injury_TSCI_patients_and_TSCI_patients
Caption: Multimedia component 2
Genes (69): LIF, CDCP1, CXCL9, DNER, IL10RA, CXCL11, NRTN, IL17C, CCL3, TNFSF11, STAMBP, CCL19, KITLG, CCL4, TGFA, OSM, CCL28, IL18, IL5, TNFSF12, CD5, SIRT2, CST5, IL17A, CXCL5, CD6, CXCL6, SULT1A1, CCL7, CXCL10, CCL20, TSLP, GDNF, IL7, FGF19, IL6, TNFSF10, IL10RB, TNFRSF11B, TNFSF14, CD274, IL20RA, CCL13, CCL2, LIFR, CSF1, HGF, ADA, CX3CL1, IL4, CD244, CD8A, CCL25, CD40, MMP10, ARTN, TNF, CCL11, IFNG, CCL8, NTF3, LTA, CXCL1, IL22RA1, CCL23, TNFRSF9, IL12B, IL10, IL2
